Paper: PMC9595503
Gene lists read by software from the paper's tables and supplementary files (Rummagene). Names were converted to human gene symbols, whatever the organism studied; row order is not kept.

Column: main.pdf-6-Unnamed_0; main.nxml--Unnamed_0
Caption: **Table 6**  The p-value of Wilcoxon sign-rank tests and average rankingF1F2F3F4F5F6F7F8F9F10+/=/-AvgRank
Genes (8): ATP5PF, F10, F2, F3, F5, F7, F8, F9
